Paper: PMC10220031
Gene lists read by software from the paper's tables and supplementary files (Rummagene). Names were converted to human gene symbols, whatever the organism studied; row order is not kept.

Column: 41598_2023_Article_35755.nxml--Unnamed_0
Caption: validate the predicted likelihood of carrying rare PVs in RAD51C, RAD51D and BARD1 (Table **4**)  Calibration for the individual genes (N = 2033)BRCA1BRCA2CHEK2ATMBARD1PALB2RAD51CRAD51D
Genes (8): BARD1 PALB2 BRCA2 RAD51D BRCA1 CHEK2 RAD51C ATM
